Paper: PMC11062917 (part 2 of 2)
Gene lists read by software from the paper's tables and supplementary files (Rummagene). Names were converted to human gene symbols, whatever the organism studied; row order is not kept.

Column: 41586_2024_7305_MOESM4_ESM.xlsx-Supplementary_Data_2-Unnamed_11
Genes (1745): CALML6, TMEM59L, ASXL3, DPY19L3, HMGB1, RYR3, LHFPL2, URGCP, HAND2, PPFIA4, SPRY1, ERFE, HSPB7, C1QTNF8, KCTD16, GRB7, ETV1, MYCN, MRC2, ADAMTS10, BLOC1S4, SRGAP3, ANKRD37, HOXA10, PSME1, LAMTOR5, G3BP1, PTK7, RALGDS, RPS29, LEPROT, ACTN2, BCAS3, TMEM238, EZH1, FSD1, PDLIM7, GNG4, WNT2B, SHOX, SLC16A7, RPS16, IFT27, CCDC28A, MTIF2, OAZ1, MYOM2, TMEM26, WNT4, ATRNL1, FXN, ENTPD2, CCER2, RELN, AASS, BARX2, FABP7, CHCHD2, ZFHX4, USH1G, PTMA, RPL18A, ENTPD1, ST3GAL1, AFAP1L2, RPS14, CACNA2D2, DHCR7, TRIB2, ERC2, ITGB1BP2, NUPR2, MRPL42, MYADM, HMOX1, SH3YL1, MYL3, IGSF8, NEB, ARHGEF25, CLIP3, CARMIL1, NDUFB5, RPS6KA1, ASS1, DCHS1, SFRP4, ZC3H15, ENO3, EXOSC8, ZDHHC24, MYPN, GABRB2, MAPRE1, ADI1, PLGRKT, MYOT, PINX1, IER5, LOXL2, SLC26A11, CHN2, APOA4, GET4, PTPRR, MSANTD1, PLOD1, CMKLR1, ASIP, PEX14, HAVCR2, FLT3, SNRPG, CRISPLD1, ABI3BP, ITPR3, BZW2, LRRC2, SLC25A4, SYNGR3, CACNA1C, SPATA7, LRP1B, TLDC2, PLCXD3, EMG1, NDUFC2, APOO, NDUFS3, CTNND2, OSBPL6, LSMEM2, CCBE1, FGF2, GALNTL6, PTPRO, CXADR, CMTM3, ZNF462, SLN, ABCB6, KCNV1, TAFA2, KHDRBS2, ACSS3, USP20, RPS21, EPHA7, RRP15, DIXDC1, GPR153, CCDC102A, PEMT, RAB24, KCNIP2, PDE3A, HABP4, PTRHD1, ATP5MC1, KNCN, RGS4, IGSF3, EPPK1, GRIN2C, VWA2, MATN2, SYTL4, ATP6V0D2, PLIN5, TCF12, TCAP, PM20D1, ETV5, PLN, DRAP1, TATDN3, TTLL8, RPL6, NDUFS8, CACNG4, DKK4, NRCAM, RPL27A, TNFRSF21, KIF26B, ADSS1, IGFALS, CD248, PLLP, DENND2A, ANAPC15, THRSP, PRRX1, GABRA1, PIRT, FNBP1L, ADAMTSL4, PPP1R3G, MAP1B, FBXW7, AK4, SRC, HPRT1, GNG5, ZNF536, DKK2, COL25A1, AK1, PLPP3, SEMA5A, ROR2, FGL1, RPS3A, PSMD8, PAMR1, TCTN3, MYL5, TMEM204, ARHGAP22, PDZRN3, S100A6, THEM6, IP6K3, PSMG4, PXYLP1, FLT4, HS3ST2, SAPCD2, PLA2G15, PPP2R2D, DDIT4L, PAN2, CACNA1G, SATB1, NFIX, KLHL40, PFDN4, ASCL4, NFIC, MRPL15, OSR1, GABBR1, ARMC9, RAB11FIP4, TPM3, OPHN1, RPL34, NDUFV3, HABP2, GNAO1, NTN3, MAST4, TXNL4B, EBF3, GATM, TMEM141, TIPE1, RAB27A, LBH, NDUFA8, IGDCC4, TMEM35A, FAM20A, IHO1, SLC37A3, MYL4, TMEM203, PRRT1, RECK, CXCR4, ADGRG2, MRPL39, BOC, PODNL1, RBMS3, CRMP1, CRTC1, CAB39, BARX1, SERPING1, NTRK1, CSTB, TAGLN2, KTN1, CLCN5, NPR1, FGF14, EDARADD, SLITRK2, RXFP1, DES, ASB2, NDUFAF1, ITPRID2, CPNE2, TRAF4, SYNE1, OGN, DCTD, MPDZ, LMOD3, TRIL, LTBP1, MEGF10, ARMC10, NDUFB8, TECRL, HK1, NXPH3, POLB, MYL11, PKIG, CISD1, SNRPE, CDH8, LSM3, MCTS1, PTPRZ1, MFAP4, TNS2, MUC20, IL11RA, TMEM200C, LCMT1, CNTN4, ABR, RET, EIF3I, GRIN2B, EMILIN1, TMEM160, RBFOX2, LYRM2, MRPS18C, TBX3, APLP1, DLEU7, PGM2L1, PEX12, PTPN5, CBLN2, TSPAN11, MBLAC1, MDGA2, MID1, SIX2, DPCD, CCL25, FDX1, HS2ST1, FAT4, GREM1, TXLNB, ATP5F1E, CCDC34, HTR1B, KCNK13, NRN1, WDR27, CHST3, RPS27, GSAP, MARVELD1, TMEM126A, MRPL52, PIN4, GEM, VPS9D1, SLC24A3, HS3ST5, KCNA7, SLC39A6, AFMID, CHST9, LLPH, CA12, SULF1, CPT1C, APP, GAPDH, MROH6, KANK2, DLC1, TJAP1, KDM6B, NDUFC1, SLITRK3, ITGA4, HEG1, DYNC2LI1, TSPO, R3HDM4, PI15, ALK, SPON1, SNRPB, PRRT2, TBX15, LRRN1, MSRB2, PCDH20, PPARG, HCN1, MMP19, LRRC32, LLGL1, RALA, DVL2, NPR2, CPNE5, RPL37, SRPX2, ASPN, LSM7, RGS3, NTRK2, HYPK, TIPE3, VIPR2, BCL2, RPL28, CXCL16, GDF10, TRIO, ADAMTS8, SULF2, CEP85L, ISM2, DUSP6, CDK5RAP1, TGFBR3, HOXA4, IGF2, TNMD, GPAT3, MAN2C1, JAGN1, PRSS38, ACTR3B, ATP5PO, KIF5C, KIAA1755, TTC39C, NEDD8, PTGES, PABPN1, HPSE2, PAWR, TMEM132C, KDR, PDLIM3, EIF2S2, LPCAT4, ELL2, CRTAC1, JAK1, PDE1B, TPI1, PREPL, CPSF2, ECM1, RCBTB1, FMC1, TRPC1, EFNA2, NDUFB7, TLNRD1, SOX6, TPCN1, CDC42BPA, BBOX1, FSTL1, GOLIM4, ST3GAL4, AGTR2, ID3, LTBP4, MPC1, BMP4, KRT20, NSMF, ADGRA2, RCSD1, PPARGC1A, ANK1, ACE2, ANTXRL, SEMA3A, ADIPOQ, AOC3, RBM41, PXDNL, KPRP, CHCHD10, IL17RD, IGDCC3, NFKB1, MEF2B, SMAD3, BRIX1, LGR5, IRX6, TRNT1, RPL35A, PCGF2, CAVIN4, USP48, CCDC12, TNFAIP2, WIF1, ISYNA1, ADAMTS15, MYL1, RPL37A, PYROXD2, CHST2, LRRC3B, PAX1, ANKRD42, MMP16, HOXA2, NDST4, JAM3, SP5, PSMC2, YAF2, SHISA2, YIPF7, DOCK7, NDUFAB1, KDM6A, MRPL22, IL17D, ZNF804A, CCDC120, SORCS2, GDI1, CBFA2T2, RIDA, PKD2, PHB1, HOXA1, PCSK5, FBLN2, ANXA6, MEX3B, COMMD10, FUT9, RNF41, ZYX, PFDN2, TOMM40, STARD9, GRTP1, UQCC5, STARD4, MAF, IMP3, SLIT3, LAMP3, NUBPL, NRIP3, GPR179, TPST1, PHPT1, TIMM21, SLC12A9, WNT5B, ZNF704, ARHGEF40, GATB, DNAJC9, MYADML2, MBLAC2, ATP5MF, GJC2, CKMT2, CHCHD3, DZIP3, RPL27, PDGFRB, BRINP3, MPHOSPH6, CASQ1, WNT10B, LSAMP, ZC3H3, P2RX4, LUZP2, RERG, CARNMT1, FAM32A, NRAP, NXPH4, PASK, MAU2, PTHLH, TAF1A, PAK3, NTNG1, RHOBTB1, LYPD6B, HMCN1, TCF7L1, MRPS33, ELAPOR1, TFPI2, CD40, NME2, PCBP4, LIX1L, ATXN10, EPHB4, STMND1, HECTD2, SLC7A3, HOXA5, RPS26, KCTD1, CEBPD, NMB, MOSPD2, COL6A2, KLF11, NBEA, PLET1, GJA5, POLR2A, TFAP2C, MED11, OSR2, LRRN4CL, FBXO10, FANCE, MEIS3, SPPL2B, SOX13, TRMT2A, TWIST2, S100A1, HOXA11, SMYD1, PLPPR3, FRMD1, ST8SIA6, TWIST1, CEP131, ALX1, ABRACL, NDUFA7, TEX26, CFAP44, SPSB2, HOXA9, POLR2J, ADAMTS7, RPS12, ART3, THY1, RAB6B, PDLIM5, PPP1R14C, SRGAP1, IQGAP2, CALM3, FERMT1, ENTPD3, MYBPC1, NFKBIA, ANGPTL4, TM4SF1, LAMTOR1, NDUFAF2, RPS25, LSM5, DLD, PISD, GULP1, SLIRP, EFNA1, GEMIN7, CSRP1, EPGN, HOXB8, CD55, LRRC41, TMEM70, UBE2QL1, TMEM255A, SCX, SNRPF, SELENOM, KCP, ARPC2, LMO4, PRADC1, NRXN1, MMP2, FOXQ1, SV2B, IGFBP4, ING2, TFAM, VAMP5, WDR90, CNTN1, SSTR4, TNFRSF19, NIBAN1, NSA2, HOXC5, ZFP36, ITGA9, FGF11, AFAP1, SLCO1C1, COA8, SFMBT2, HGF, PLPP5, PPIG, DPYSL3, TNC, ERGIC1, NME3, RWDD1, TMOD4, ITIH2, SDK2, DSG1, NFATC1, CILP, ACOT13, KCND2, GPM6A, SOD3, PFDN5, PRDX5, WNT10A, ELOC, MAST3, ST3GAL5, PI16, TMEM219, ALDH2, EBF2, TMTC4, RGMA, BET1L, PLPBP, POLR3G, FNDC1, TLCD5, COMMD6, SYCE2, ATP5PD, ST6GALNAC3, CPXM2, STK26, STAU2, RBM33, SMIM11, HDAC5, TBX2, SOD1, MYOZ1, TLE1, COL23A1, FYN, TPST2, ASPHD2, MYF5, SLC25A25, FAM124B, ALKAL2, BCO2, CFAP91, F13A1, PSTPIP2, SYNPR, KCMF1, TXNDC17, SUGP2, GLRX2, DDR2, FAM89A, CENPF, TCEA2, ZFP91, DBN1, FIBIN, TNFAIP8, NOVA1, GALNT17, ATP5F1C, AXL, MSS51, SEC24D, LMX1B, MED31, CDH12, ACKR4, ETNK2, DNM1, KAT6B, LARP4, EEF1AKMT1, HPDL, SCD5, CDK14, PLEKHF1, PSMG1, TTN, ZMAT5, KNOP1, MMP15, F11R, ALKBH7, ADARB2, GDNF, CDS1, PPP1R14A, SHROOM3, MYL2, KIRREL3, SLC24A5, LRATD1, PRXL2A, MRPS12, RAC3, FAM193B, OVOL2, PRELP, EPB41L3, SSUH2, DHRS7C, DCT, PAPPA2, NPR3, THSD4, NTN1, ATF7, PLEKHG1, CPXM1, PCM1, METAP1, ADAM33, PIK3R1, MRPL37, CST6, POLR2I, ENPP2, CCDC3, TRABD2A, MINPP1, NUDT6, CUL3, SHROOM4, PIP4K2B, ZMIZ1, CUEDC1, DOK6, PMEL, CASQ2, MYH6, FBP2, ERCC3, EHBP1, RCAN2, HDAC7, PLPP6, POU3F3, CLDN1, TNIK, GGT7, TENM2, GRIA2, CTSK, TMEM182, TTL, RASL12, HTR4, EBF4, ENSA, ATPSCKMT, SMPX, GGH, TIMM29, AKNA, SPRY2, ELMO2, SELENOH, VWCE, RPS17, TST, RPS15, RPS7, LDHA, SMDT1, RPS28, HOXB9, SECISBP2, VDAC3, SLC22A15, LRRTM1, FAU, METTL21C, PTGFRN, NSMCE4A, ABL1, PRDM4, THBS3, ARPC3, EPHB3, NOTCH2, BNC1, PC, NDNF, TPM2, POGZ, IL16, RPL26, NLGN4X, FGFR4, GFRA2, RPL23, PRDM6, GIPC2, RBMX2, PRICKLE2, ATP5PF, PBX1, FMO2, GPR161, GRAMD1A, MMP28, RUVBL1, AKT3, LURAP1L, CTTNBP2, CDNF, TMEM91, VWF, PHLDB2, CIAO1, PARM1, NUPR1, ELOB, VIM, ITGA6, PTPRS, TRAK1, DHFR, SLC20A1, NFATC4, DAPK1, STK31, CROCC, MMP11, WNT11, HINT1, MACROD1, RPF1, TIMM13, COPS9, AGPAT1, HOXC9, LRFN3, STK36, THBD, ADAMTS17, A4GALT, ZNHIT3, APBA1, TIMP3, PRR5L, PIGP, ATP5MG, FAM171A1, TSACC, MGAT5, SOX14, SHC2, STXBP1, AIF1, ZC4H2, SPSB4, PRKAR2A, SYPL2, SPRY4, RBX1, IL15RA, NOD1, SPOCD1, TBL1X, EMILIN3, TMEM119, ADRA1D, IGFBP3, KRTDAP, DHX36, TNNI2, NOSTRIN, PDGFD, FNDC3B, DUS4L, PSMB8, TOMM20, CHURC1, SPRYD4, AMPD1, WASF1, GLUL, RPL38, ARHGEF2, ARHGAP20, EMX2, NDUFB3, SPEG, LACTB2, BCL2L15, PDF, PAIP1, ZNF618, MRPL41, SLC7A5, PLEKHG2, RPE, PLEKHH2, MLANA, PGAM2, PHF21A, SAMHD1, TYR, FUT8, VASH2, GXYLT2, TOX3, ATP2A2, F2R, DUSP26, CCNI, GALNT3, MYO9B, DPYD, ZC2HC1A, CD59, MOXD1, SMIM1, ERICH4, SLC7A8, CRLF1, LYVE1, PIGBOS1, CHODL, PDCD5, CRYAB, MIER2, SEM1, SERPINB11, ADPRHL1, LRRC8C, APBB1, CRISPLD2, PROM1, EMB, SLC6A4, ADGRL1, GJB6, MINAR1, CHST14, HPCAL1, PBDC1, MEIS1, POLE4, HSPA12B, TRIM9, SLC6A3, HOXD4, NEXN, AAMDC, ZNHIT2, EEIG1, SGIP1, GPR50, SAMD14, USP16, RPS18, PRR13, SCARA3, EGFLAM, NDUFA2, TRIM15, COLGALT2, BLOC1S1, PRTFDC1, CREB3L2, RPL26L1, MYH7, SMCO4, ARPC4, FOXP2, PDAP1, EIF3M, PRKAR1B, EDN1, C2, TBX18, SDC2, TIMM9, RPS27L, EPOP, SLITRK5, LRP6, SFT2D3, EVC2, FZD10, CAMKK1, MRPS10, NUB1, FBLIM1, NTN4, ARAP1, PLD5, AQP4, PSME2, CDC42EP4, RALBP1, SPAG7, LRRTM3, PKD1, SHOX2, HDAC9, FGF7, CDH24, GZMA, CNTN5, MRPS15, REEP1, RPL22, PPFIA2, GNGT2, NPB, RRAD, GLP1R, CMC2, IL34, MMP23B, TNS1, PODN, RIPOR1, POMK, NXT2, CEBPZOS, TAPBP, LRCH4, NUCB2, SEC61G, GFRA1, SMARCA2, ATP5MK, THOC7, ADAMTSL3, SFTPB, AMT, NSRP1, MYOZ2, FHL2, NOP58, PSMA4, BOLA2B, PPA1, CREB5, WDR86, MALSU1, WRAP53, LGALS7, RAMP1, CHRD, ASCL2, OTX1, TNNT3, DIPK1C, GPC5, SH3BGR, PELI3, GJC1, GADD45GIP1, PAM16, LAMB1, BOK, PDPN, PCSK1, HDHD2, MTIF3, VASN, SEMA3G, CCN4, SETBP1, IGFBP1, ATP5MC3, MRPL58, RGL1, CRYBB1, COL27A1, PKIA, TMPRSS9, NT5M, AKIP1, SERPINB12, DGKH, RPE65, RPS24, CORO6, SEC61B, MOB1A, DDX24, CMC1, PLPP4, SDC3, TBC1D9B, NRARP, BDNF, TBX5, TSHR, RPL24, ELP4, GJA4, LRRC8B, OBSCN, HUNK, IRX5, FAM174B, IRF1, CACNA1E, MAP9, B2M, KCNA2, SMIM5, EFEMP1, CLTCL1, IGFLR1, SCG5, NTS, TSPAN9, ERAP1, POU2F3, MRPL13, C1QL4, EMID1, FXR1, ITGA8, STAB2, NIPSNAP3A, VSNL1, NTRK3, SH3BP2, PDE1C, USH2A, NRM, APOE, LMCD1, PTCHD1, MEIS2, COL2A1, ORAI3, TNFSF15, ZNF469, FGFR1, TNNI1, HSPB6, YBX3, SSBP1, HOXB7, TNNT1, FBXO32, CACNA2D3, PPCS, LSM6, HAS2, ADAMTSL1, PLAT, CRYBB2, CD36, NDUFA5, ZFHX3, EDNRA, GAP43, PROKR1, BCAR1, RNF2, MICOS10, COL24A1, SLC2A3, CXCR2, YPEL4, LGALS8, ATP7A, NDUFA9, MPC2, SERPINI1, CASS4, MRPL24, AGL, MYOC, CD38, TNFRSF13B, BCL7B, CNN3, NDUFB2, MAP1LC3C, MORN4, TTLL6, SON, ENPEP, ACYP2, PCOLCE, NUDT2, AK6, PPEF1, MTX2, NDUFS4, C4BPB, NDUFA1, MYLK4, MSC, CADM1, S100A4, ETV4, GAD1, NUBP2, HMGCS2, CD34, EYA1, RPL35, FMNL2, POLR1C, STC2, CKM, GABRB3, DNLZ, PCDH10, ARHGAP28, MAP7, OLFML2B, FBLN7, KRT84, ARHGAP6, PROX1, SPAG6, POFUT2, HECTD4, KIRREL1, ESRRG, HJV, ZNF593, SRSF3, ECSCR, FXYD1, SYNE3, DYSF, HYCC1, SNTB1, MXRA5, SNCAIP, SPRED1, COL12A1, SMTNL1, MPPED2, OPTN, TTC28, CDON, HCFC2, HHLA2, COQ2, MYOF, NSMCE2, GAS6, UPK2, MAPK7, RNF150, PDZD9, RUNX1T1, EPS8, FUT4, STOX1, GCFC2, RPIA, ACSF2, MKKS, TRDN, NRBP2, GRAMD1B, LMOD2, CCL20, ATP1B1, ST3GAL2, STK4, PLCL1, CASP7, GMFB, KANSL2, CIB2, LRCH3, GDF1, CACNB3, NDUFA3, TMEM139, BCAT1, PAM, KALRN, ARHGEF17, KY, FBN3, TAGAP, C7, MDFI, GRIA1, CCDC127, TCF4, WDR17, AGT, SEMA6C, PEX7, HTR2A, ACAD8, ADD1, NMRK2, RNASEH2C, STOM, POLR2K, SH3GL1, PDCL3, HOXA7, DTD2, STC1, C1QTNF3, UBL5, PPP1R3A, SCFD2, CNTROB, DENND5A, DNAJC28, WSB1, MBP, CSNK1E, TTC27, RBM8A, ARHGAP17, AFP, MLIP, ESF1, METAP2, FAM149A, LRRC14B, RPS15A, OST4, MYOM1, PLP2, TBX22, LRRC63, ABAT, SRD5A1, PCDH9, PTPRU, HSP90AA1, RPS13, PELI1, SKAP2, PCYOX1L, CISD3, SLMAP, PRIM2, IL20RA, CADM2, EPHB2, CTNNAL1, PAX7, ANKS3, SOCS2, FGF20, GATAD2B, ERICH2, MMP27, AFDN, NPY, TBCE, MRPL11, IL1A, FNDC5, SPECC1, LRRC4C, UBD, PCNX1, PSMA5, TARS1, MBD2, FSCN1, DMAC1, CNTNAP1, GPR135, CMKLR2, EPHA4, HES2, DTNB, ITPR1, RPL21, NRXN3, BICDL1, TMOD1, PYGM, FN1, CLIC4, PRR14L, CTBS, PTN, FSD2, GPR148, LRP1, PRDX4, TMEM14A, STBD1, SLC38A3, RABGGTA, EXOSC3, MUC21, NOP16, SCG3, NCAM1, FMNL3, XIRP2, PTCH2, TOMM6, NXF1, KITLG, CLCF1, MAB21L1, ZC3H10, HHIP, ISM1, RBMS2, HIF3A, RARRES1, FAM3A, APOBEC2, CXCL12, GRIN2A, CLMP, ATG12, LIPT2, AXIN2, CDH2, KCTD8, KIF21A, TNS3, CBS, TSPAN5, RNASET2, CNRIP1, BMP6, PCDH18, CILK1, RPS27A, MOCS2, TET1, KDM2B, CYRIB, STMN2, CPOX, L3MBTL4, RPH3AL, SELENBP1, TMEM231, FXR2, ATP5ME, CD276, KREMEN2, SGCA, MRPS35, DSC1, IGFBP5, PALLD, ID2, PDGFRA, TMEM38A, TMEM256, FGF13, RBFOX3, TIMM22, TAC1, PHC1, TGM2, SQLE, UPF3A, PTK2, PHKB, MYCBP, RPS2, TIMM8B, FITM1, XDH, MRPL27, FBXL7, SIKE1, RIPK4, TIMM10, KIF5B, COQ10A, TLL2, COL16A1, KIT, GLIS3, ERAL1, KCTD7, GPNMB, EEF2K, CACNG6, COL6A1, AFG2B, GOT1, TTYH3, PGM5, CIAO2B, TAF5, NKAIN4, ACCS, DSE, EPHA3, SLC35F1, PTTG1IP, POLR1H, TANC2, TNNC2, HRC, LDB3, ATP2B4, SH3PXD2B, ANPEP, EIF5B, PSMB4, ATP6V0E2, TOM1L1, PLEK2, MRPL54, SORCS1, SLC22A16, MAN1A1, PLXNA3, LIMD2, S100A2, ARSJ, ALDOA, CA3, DPP4, FZD8, ADGRL3, SPIDR, PARVA, RASSF8, IDO2, TNK2, KCNE4, S1PR5, DYNLT1, CCL21, MYLK2, SELENOW, CLIP2, TXNL4A, RMDN1, PTPMT1, NTMT2, OGT, SELE, CACNA1S, DENND1B, ADGRB3, PRKRA, NDUFB1, RAI2, LOXL1, LIMA1, LYAR, TGFB3, MRPS5, FHL1, PSMA6, FBLN1, SCN8A, MYOCD, HOXB6, SLC3A1, GCNT1, CMYA5, NDUFA13, MAP2, ELN, PSMA7, HHATL, TSHZ3, RGS7BP, WNT9A, TMTC2, MPHOSPH10, SEMA5B, AFF2, GPKOW, CTNNA2, RCN3, MYL12B, RPS10, THUMPD1, MLLT3, CDV3, SSB, PSMB3, IL18, ALPK3, SEMA3D, INSM1, CCDC90B, WNT5A, CLDN11, LZTS1, CLCN2, DNAJC19, METTL24, CSRP3, FGFR3, NVL, AK5, ATP5IF1, UNC5C, PRKAG3, RGS2, B3GALT2, MXRA8, CCDC66, P2RY2, CCDC136, ACAT2, GJD3, PRKACB, RNASEH1, FREM1

Column: 41586_2024_7305_MOESM6_ESM.xlsx-Supplementary_Data_4-Unnamed_1
Genes (921): RAB43, TMEM229B, CXCR4, OTOA, RFTN1, GAN, PARP10, PATL1, PXDNL, SPATA13, USF1, LPXN, ABR, BCL11B, SLC37A2, SERPINB7, TMSB4X, CIITA, GLRX5, P2RY13, SLC24A1, NIPAL4, TMEM106A, DIRAS3, TRIM8, GNGT2, CDH23, RDH12, ERFE, ADAMTS16, SACK1D, SLC15A3, CGN, THBS1, XDH, MSN, TWSG1, SLC20A1, COL6A5, PIK3CD, ADAM8, APCDD1, HPS3, APBB1IP, FLI1, PSMA7, GPNMB, PARP3, SPRED1, SERPINE1, NAAA, GPSM2, PCDH10, INPP5D, PTCHD1, DPYSL3, ARHGEF6, ORM1, MKRN2, SLC38A4, ESRP1, PDCD4, C1S, NIPAL2, SLA, ADGRE1, ACP2, BIN2, TMPRSS2, ARHGAP30, STAT2, CRTAM, GLRB, ARHGAP45, PLCXD1, FRMPD1, SERPINA12, ELOVL5, ARHGEF2, GZMA, PSAP, SELL, PLD4, IGFBP3, GLOD5, CPED1, KL, MEFV, DAPK3, CD86, TLR9, MOXD1, HACL2, CDC42EP4, HEXA, LCAT, EVI2A, CTSB, GIMAP6, ALDH8A1, IL15RA, KCNAB2, DNAH14, MYLK, WDFY4, SH2D3C, TIGAR, PARVG, GAB2, FLVCR2, C1R, DBNL, KRT23, TBC1D21, GRN, ALDH2, ABHD6, SLC6A4, KCTD4, TOR1AIP1, IL18, GP9, NCKAP1L, EDN3, KMO, SLC7A7, ADAMDEC1, YPEL2, FFAR2, SRGN, ITGAL, IGFBP5, ARRB2, CD74, PI15, RIMS1, PAQR8, RAB19, ANP32E, LRRK1, PLA2G15, ADGRG2, CD63, SPI1, INSYN2B, RNASEL, PDGFC, MOV10, GNAI1, PLEKHO2, TNFRSF1B, GMFG, PLEKHG2, FBLN7, BCL6, GPR143, UPP2, ZNF804B, IRAK3, PLEK, MST1, CMTM7, RASAL2, CADM3, TAOK3, MROH2A, MSMO1, RASAL1, TAP1, KERA, PAPPA, TAP2, SH3BP5, GPR160, WARS1, VAV1, MGMT, CYTH4, SLC11A1, ASPG, GJA1, NR0B1, MGST1, MEGF9, DSC1, IFIH1, RUFY2, RPS7, SIRPA, HMCN1, ARHGAP17, OAS2, UBTD2, EAF2, UBE2L6, CALHM6, DUSP3, XAF1, RAC2, AKNA, PDCD1, VSIR, ABCA12, TLR2, PARP8, HIP1, TMTC1, DNAH3, LRRC8C, TRAPPC3L, SMOC2, MCF2L2, ABCA1, GABRB2, CD5L, BANK1, RASGEF1A, PRKAG2, MCTP1, GRINA, EBI3, IL1B, PIP5K1C, SH3TC1, ARHGAP9, BRI3, ENPP2, SEMA3D, DUSP2, GFRA2, TNFAIP2, UPP1, GRB2, ACOD1, VPS26C, XG, ARID5A, DMXL2, OSCAR, SLC29A3, CCDC174, IL4I1, SPATA21, BLVRA, AEN, ACSL5, EPSTI1, KCNC4, ACAP1, NCF4, BST2, CASP8, EMX2, BCL2L10, EBF2, NPC1, FGR, GPR65, ETV7, IL6R, ABCC9, LAPTM5, CILP, KDSR, GPSM3, ST6GALNAC4, NCF1, TUFT1, CSF1, GALNT7, WNT5A, PTPN6, TRAF7, GNAI2, EPHX3, SMC2, RRBP1, PLAGL1, RUNX3, B4GALT4, ZCCHC2, DDIT4, LDLR, LIMD2, TBC1D17, KCNN4, ARHGEF26, DGKZ, BAG2, CD180, GATA3, CNPY3, CLCN6, DOCK2, TNFAIP3, IRF1, STMN3, RORA, KCNJ2, BPIFC, PTK2B, RELT, VGLL3, NAALAD2, NCR3LG1, ATG3, SLC35F6, AZIN2, SOAT1, IRF5, LMF1, LTBP4, LACTB, GID4, KIAA0040, OGFR, CTTNBP2, CAPN15, SLC45A3, HOPX, ADAMTS15, NELFE, MYO1F, CTSS, PARP2, TCIRG1, JAK3, FMNL2, ABCA3, IL12RB1, RELB, HCK, TAGAP, CA9, GALNT2, SVEP1, FRMD4A, GALK1, DSTYK, L3MBTL4, AK7, LTA, CC2D2A, KRT84, PITPNA, MBNL3, BCL3, CSF3R, RASSF9, CD14, BTK, ADORA2B, RCAN3, ARL11, FHDC1, CTHRC1, SYT17, CYTIP, SBSN, PPM1H, ASPM, SQOR, PSTPIP1, SYNGR2, RASSF4, FOSB, PPP1R18, CD55, COTL1, FHAD1, TPD52L1, HOOK1, IL3RA, WDSUB1, TMEM176B, CD83, RAB3IL1, NR1H3, SAMD12, RAB32, TMEM150C, PSTPIP2, YBX3, PLA2G7, TICAM2, DOK6, S100A14, CHAD, PDK4, CMTM8, TNC, HSD17B11, TGFB1, EHD4, SMAP2, PIK3R5, LFNG, SOX7, AMACR, ARHGAP25, TNFRSF25, NUGGC, TSHR, FLOT2, CDIP1, FAXDC2, ABHD12B, DOCK4, DLL1, IL31RA, SLC3A2, PREX1, FXR2, SLC40A1, CFB, PPARG, EXTL1, MECR, BATF3, SPIB, F9, DHTKD1, FMNL1, PHACTR1, SACK1C, KRT7, OLFM4, NTNG1, SLC2A1, DOCK10, PRKCG, UNC5C, ARHGAP28, PTPN13, PLPP7, KRT6B, TGOLN2, SASH3, LIPC, IL1R2, HOXB8, RAB39A, RASGRP2, SCNN1B, LGR4, TRIQK, EVI2B, CLDN10, IL10, TLR7, ELOVL4, RIPOR2, TLR10, OGFRL1, SLC8B1, ARAP3, TMC8, RPS6KA6, CLCN7, ENG, DLGAP5, CD40, CTSZ, LGMN, TAPBP, RARA, SMPD3, TIFAB, RHBDF2, HINT2, TFEC, SOCS3, C1QB, CSF2RA, GJB6, FES, PADI4, TRAFD1, C4A, HK3, SERPINB12, CLIP2, RPL10, LYSMD2, ASPRV1, DEXI, PLCB2, NCF2, PDZK1IP1, ADA2, SLC15A4, IRF8, CFAP99, IRF7, RIN3, IFNGR2, FUT7, CIBAR1, SMIM3, PIR, KAZALD1, SLC6A6, TAF1C, SLITRK4, IL18BP, PRKAB2, RIGI, ACER1, PRKCD, PROKR1, ATP6V1C2, PCSK1, TEP1, C3AR1, PDCD1LG2, RNF19B, MERTK, RIPK2, PCMTD1, AVPR1A, PID1, TIPARP, AP3M2, GJB3, SLC12A2, CD22, MYO1G, LPL, DHX58, KIF21B, NOXO1, SLC2A6, XBP1, SHCBP1, LRRC7, DNAJC7, RAB8B, EMILIN2, SIGLEC1, COLEC10, NFATC2, DENND4B, ARID3A, STRIP2, POU3F3, LRRC25, STARD8, ISG20, FGD3, TFEB, SNX10, IL27, MOGAT1, HELZ2, SGPP1, AIF1, BLTP3A, RUBCNL, NOVA1, GLIS3, WAS, STMN1, BATF, CD300LF, SERPING1, VSTM2A, EPHA4, LAT2, TSPAN13, NUB1, LRRC63, ADCY7, LCP1, PKD1L1, P2RY14, SH2B3, RSAD2, CMKLR1, MAFB, ADA, BLVRB, UBD, TIPE1, TAPBPL, KCNJ13, KLK8, ELMOD3, LARGE1, OSBPL1A, TNFSF10, SFRP4, SH2B2, CARD11, SLC28A2, MARCKSL1, ROBO1, TMEM140, C1QA, SEC22A, LAP3, RAP2B, GCLC, STING1, GLB1, ANKRD6, EMILIN3, SELPLG, SERPINB10, CHIC1, SLC1A5, BHLHE41, SST, GPR84, OSM, ITGA5, TIMP1, IRF9, APOH, MPEG1, ATP10A, DZIP1, CALCOCO2, RBCK1, TUT4, PRUNE2, CXCL9, CORO1A, RHOG, PFKFB3, LRAT, SLC7A8, SLC2A3, VCAN, PIM3, ENPP4, CYRIA, CLEC5A, CHI3L1, PGAP1, MPDZ, STEAP4, PAX1, DPYD, ACTB, SIPA1, MYO5C, HOXB9, MED12L, FREM2, AOAH, CCDC3, CTSK, MTMR14, MBOAT2, CAT, TIPE2, KRT78, ELOVL7, NPC2, RENBP, CXCL11, TRIM69, ATG7, CIB2, ADAP2, GCNT1, DNASE2, ADGRG1, NXPH4, B2M, LY86, ARHGAP27, F2, SEMA7A, APOBEC1, THEMIS2, JCHAIN, KLF4, C3, CNDP1, GBA1, RFTN2, PRKCB, EHD3, ELMO1, WDR81, PKIB, RNF213, OXNAD1, EFHD2, CD68, SESN3, PSME1, DENND3, GXYLT2, NAPRT, DOK2, SLCO4A1, EMP2, PTPRB, GRIA2, GBGT1, LCP2, PGAP4, LNX1, TRPC4, FKBP7, FERMT3, HMOX1, KCNE3, LIPA, RASGRP4, SNX24, RGL1, CALHM5, LY9, HHEX, FNDC1, TFRC, PLAC8, PTPRH, APOA4, RND1, OPN3, C5AR1, LIF, RNF182, LRP10, MMRN2, CLEC4E, TMEM17, SLIT2, ARRDC2, GBX1, MKNK1, CLIC3, SLC43A2, POU6F2, STAT1, ABHD12, SQSTM1, S1PR3, KIAA0513, FHOD1, ELMO2, LRMDA, C1QC, RGS14, SLC5A5, BEND5, KHNYN, SRC, ART3, KRTDAP, PLAG1, RARRES1, PPP2R2B, GSDMA, CCRL2, SESN2, TNFRSF9, IDO1, ICAM3, TGFBR2, PLEKHO1, CDH22, TMPRSS13, TRPC5, HCLS1, PSMB8, CRLF2, APOBR, FGD2, PHC2, PHOSPHO1, CLU, PDLIM2, ZC3H12D, GPR132, SHISA5, SMPDL3B, TTPA, PTGER4, IKZF1, EIF3E, RHOH, PEPD, PRKAR1B, WDR72, ZEB2, TOR1B, SLC25A37, GOLM2, BARX2, CADM1, PIK3AP1, TMEM132D, GPC1, HTR7, TG, SLC28A1, PLAUR, SGK1, ABCC4, FAM20C, SGPP2, EHBP1L1, COL16A1, DSG2, CSF2RB, ANKH, PHF24, HMGB1, NEK6, DRAXIN, ITGB2, ARAP1, CCDC152, ANKFY1, ZUP1, PXYLP1, CD274, ESYT3, CXCL10, GADD45B, RUNX1, PCTP, EDN1, CLDND2, DTX3L, CACNA2D3, IFI35, PDE3B, ISG15, PDGFRA, ABI3, SHE, SNX27, PYGL, IL2RG, LYZ, ARPC1B, SOCS1, DIAPH2, ABLIM1, TTYH3, ALOX5AP, C2, ADGRF5, SNX5, ELAPOR1, CMTR1, SAT1, RAB37, IL4R, PRKAR2B, FBP1, MMP25, CXCL13, BTBD3, SELP, KYNU, POU2F2, PLA2G4D, S100A4, GPX1, GSDMD, CD37, NRP2, DNAJC13, ENPP1, PIRT, PKN1, HMGN5, RNF170, ZC3H12A, LIMD1, UBA7, FLOT1, DENND1C, PRKAR1A, NWD2, LEPROT, CABYR, HACD4, PTPRJ, KIAA0319L, CNN2, IFNAR2, TRPV2, CNTNAP5, VEPH1, NRROS, FCER2, IKBKE, PLCG2, ZSWIM6, C1RL, TRAF3IP3, PPM1J, FCER1G, XPO6, CLIC2, PPP1R9B, GNPDA1, RGS19, SYNDIG1L, SYNGR3, CNDP2, NKX6-1, MMP19, CSF1R, PML, VWA5B1, TAFA1, GPC4, SIGLEC10, ADGRD2, MEP1A, MATK, B3GNT5
